Paper: PMC8556982
Source: Rummagene, which extracts columns of genes from supplementary tables. Genes are given as human symbols even where the study used another organism, and not in the table's order.

Column: 13023_2021_Article_2093.nxml--Gene_symbol
Caption: biological implications, we also inspected the signals and their related genes in cancer (Figure **3**)  DEGs inside the KEGG map “Pathways in cancer” identified in the most implicated signalingsBADEGFFGFR2FLT3LGHRASIGF1RPDGFAPDGFRBPIK3R3SOS1TGFABRAFMAPK3PDGFBIFNAR2IL12RB1IL13RA1IL15IL2RBIL2RGIL6RCAMK2DPRKCGRALBRALGDSRASSF1APCFZD1FZD6LRP6WNT10B
Genes (31): APC, BAD, BRAF, CAMK2D, EGF, FGFR2, FLT3LG, FZD1, FZD6, HRAS, IFNAR2, IGF1R, IL12RB1, IL13RA1, IL15, IL2RB, IL2RG, IL6R, LRP6, MAPK3, PDGFA, PDGFB, PDGFRB, PIK3R3, PRKCG, RALB, RALGDS, RASSF1, SOS1, TGFA, WNT10B
